Paper: PMC11452667
Source: Rummagene, which extracts columns of genes from supplementary tables. Genes are given as human symbols even where the study used another organism, and not in the table's order.

Column: 41467_2024_53038_MOESM4_ESM.xlsx-Supplementary_Data_3-Supplementary_Data_3_Known_marker_genes_of_immune_cells_used_for_cell_type_annotation_of_primary_clusters_from_scRNA-seq_data
Genes (20): CLDN5, CXCR2, WDFY4, ICOS, CX3CR1, TREML4, TCF7, CCL17, MKI67, CD3D, CD79A, CD14, NR1D1, CTLA4, NCR1, MS4A1, NKG7, C1QB, S100A9, LEF1

Column: 41467_2024_53038_MOESM6_ESM.xlsx-Fig_2g-Unnamed_1
Genes (17): CD300A, CD33, CD24, ANXA2, VSIR, RAB8A, GAPDH, ADIPOR1, ADAM8, CD93, CLEC4D, CD9, IL1R2, HMOX1, PTAFR, IFITM3, ENTPD1
